Paper: PMC7265345 (part 5 of 9)
Source: Rummagene, which extracts columns of genes from supplementary tables. Genes are given as human symbols even where the study used another organism, and not in the table's order.

Column: 41598_2020_65638_MOESM4_ESM.xlsx-1_U251_modules-Cluster3
Caption: Supplementary Table S4
Genes (2077): A4GALT, AARS2, ABCA12, ABCA2, ABCA7, ABCB5, ABCB8, ABCB9, ABCC3, ABCD1, ABCD2, ABCD4, ABCF3, ABHD14A, ABHD14A-ACY1, ABHD14B, ABHD6, ABHD8, ABLIM2, ABLIM3, ABTB1, ABTB2, ACAA1, ACACB, ACADS, ACAP3, ACBD4, ACCS, ACD, ACE, ACHE, ACO1, ACOT1, ACOT13, ACOT7, ACOT8, ACOX2, ACOX3, ACP2, ACSF3, ACSS1, ACTMAP, ACTN4, ACVR1, ACY1, ACYP2, ADA, ADAM15, ADAMTS10, ADAMTS14, ADAMTS15, ADAMTS7, ADAMTSL5, ADCK1, ADCY3, ADCY5, ADCY6, ADCY7, ADCY9, ADD1, ADGRA2, ADGRB2, ADGRL1, ADORA1, ADPGK, ADRA1D, ADSS1, AGAP2, AGAP9, AGFG2, AGPAT1, AGPAT3, AGRN, AGTRAP, AHDC1, AIG1, AIP, AJM1, AK1, AK7, AKAP8L, AKR1A1, ALAD, ALDH4A1, ALDOA, ALKBH6, ALOX5AP, ALX4, AMBRA1, AMDHD2, AMH, AMPD2, AMPH, AMZ1, ANKDD1A, ANKHD1, ANKMY1, ANKRD13D, ANKRD42, ANKRD52, ANKS6, ANO7, ANO8, ANXA11, ANXA13, ANXA6, AP1B1, AP3B2, AP3D1, AP4M1, APBA2, APBA3, APBB1, APBB3, APC2, APEH, APLP1, APOM, AQP3, ARAP1, ARAP3, ARF5, ARFGAP1, ARFIP2, ARHGAP1, ARHGAP17, ARHGAP23, ARHGAP30, ARHGAP31, ARHGAP39, ARHGAP4, ARHGEF1, ARHGEF10, ARHGEF10L, ARHGEF17, ARHGEF19, ARHGEF25, ARHGEF4, ARHGEF40, ARID1B, ARID5A, ARL4D, ARMCX2, ARMH3, ARMH4, ARPC1B, ARPIN, ARRB1, ARRDC1, ARRDC2, ARSD, ARSG, ARSI, ARSL, ARVCF, ASAP2, ASB3, ASCC2, ASCL5, ASGR1, ASIC1, ASIC4, ASL, ASPHD1, ASPNAT, ATAT1, ATG13, ATG16L2, ATG2A, ATG9A, ATN1, ATOH8, ATOSA, ATOSB, ATP11A, ATP13A1, ATP13A2, ATP2A3, ATP5F1A, ATP6AP1, ATP6V0D1, ATP6V1B1, ATP7B, ATP8B2, ATP8B3, ATP9A, AVPI1, AXIN2, B3GNT9, B4GALNT4, B4GALT7, B4GAT1, BAG3, BAG6, BAMBI, BASP1, BBC3, BBLN, BBS2, BBS5, BBS9, BCAM, BCAN, BCAS4, BCAT2, BCKDHA, BCL10, BCL2L12, BCL3, BCL6, BCORL1, BCR, BDH1, BEAN1, BEST1, BET1L, BEX3, BID, BIN1, BLOC1S1, BLVRA, BLVRB, BMP1, BMP4, BMPER, BORCS8-MEF2B, BRD1, BRD3, BRF1, BRICD5, BRINP1, BRSK1, BSDC1, BST2, BTBD19, BTBD2, BTBD9, BTD, C10orf143, C11orf96, C14orf132, C16orf86, C17orf100, C1QL1, C1QTNF6, C1RL, C1orf94, C21orf58, C2CD2, C2CD2L, C2orf81, C3orf18, C7orf25, CABIN1, CABLES2, CACNB1, CACNB3, CACNG8, CADM4, CAGE1, CALCB, CALCOCO1, CAMK1, CAMK1D, CAMK1G, CAMK2G, CAMK2N1, CAMK2N2, CAPG, CAPN1, CAPN3, CAPN5, CAPS, CAPZB, CARD10, CARD19, CARMIL2, CASKIN2, CASP10, CASP9, CASTOR1, CASTOR2, CAVIN3, CBARP, CBX7, CBY1, CC2D1A, CCDC102A, CCDC106, CCDC110, CCDC136, CCDC159, CCDC184, CCDC191, CCDC22, CCDC24, CCDC28B, CCDC40, CCDC69, CCDC74A, CCDC78, CCDC88B, CCDC9, CCHCR1, CCM2, CCNB3, CCNE1, CCS, CCT6B, CD276, CD302, CD4, CD58, CD81, CD99L2, CDC42BPB, CDC42BPG, CDC42EP2, CDC42EP4, CDCP1, CDH18, CDH23, CDH24, CDH3, CDH5, CDHR2, CDHR3, CDK11A, CDK11B, CDK18, CDK2AP2, CDK5RAP3, CDKN1A, CDO1, CDR2L, CEBPA, CEBPB, CELSR1, CELSR2, CELSR3, CEP131, CEP164, CEP170B, CEP68, CERCAM, CERS4, CES2, CFAP184, CFAP410, CFAP54, CFB, CFHR1, CHAF1A, CHCHD6, CHD3, CHDH, CHMP2A, CHMP4B, CHODL, CHPF, CHPF2, CHST11, CHST2, CHSY3, CIB1, CIC, CITED4, CKAP4, CKB, CLCN2, CLCN7, CLDN11, CLDN16, CLDN23, CLEC16A, CLEC18A, CLIC1, CLIP2, CLMB, CLN8, CLPTM1, CLSTN1, CLSTN3, CLU, CMIP, CMTM1, CMTM3, CMTR1, CNNM2, CNOT12, CNP, CNPPD1, CNPY4, CNTNAP1, COA5, COG4, COL1A1, COL1A2, COL27A1, COL4A2, COL5A1, COL6A1, COL7A1, COL9A2, COL9A3, COLGALT1, COMT, COPG1, COPZ2, COQ6, COQ8A, CORO1A, CORO1B, CORO2A, CORO2B, CORO6, COX5B, COX7A2L, CPLANE2, CPLX1, CPNE4, CPNE5, CPNE9, CPPED1, CPQ, CPS1, CPSF1, CPT1C, CPT2, CRAMP1, CRAT, CRELD1, CRIP1, CRIP2, CRK, CROCC, CROT, CRTC1, CRTC2, CRYL1, CSAG3, CSGALNACT1, CSNK1D, CSNK1G2, CSTB, CTIF, CTNND2, CTSA, CTSB, CTSD, CTSF, CTSH, CTSK, CTSO, CTSZ, CTXN1, CUEDC2, CUL7, CUL9, CUX1, CX3CL1, CYB561, CYB5D2, CYB5R3, CYFIP1, CYGB, CYP26B1, CYS1, CYSRT1, CYTH2, D2HGDH, DAB2IP, DACT3, DAGLB, DAND5, DAP, DBN1, DBNDD2, DBP, DCAF8, DCP1B, DCST2, DCTN1, DDAH2, DDN, DDOST, DDR1, DDX11, DELE1, DENND10, DENND1A, DENND1C, DENND2B, DENND3, DENND6B, DGAT1, DGAT2, DGCR2, DGCR6, DGKA, DGKI, DGKQ, DHCR7, DHRS1, DHRS11, DHRS12, DHRS13, DHRS4, DHRS7B, DHTKD1, DHX16, DHX38, DIP2A, DIP2C, DIPK1B, DIRAS1, DIS3L2, DISC1, DLG4, DLG5, DLGAP3, DLGAP4, DLX4, DLX5, DMC1, DMPK, DMRT2, DNAAF3, DNAH5, DNAI3, DNAJC25-GNG10, DNAJC4, DNAJC5, DNAL4, DNASE1, DNASE1L1, DNASE2, DNM1, DNM2, DNMT1, DNMT3A, DNPH1, DOCK6, DOK1, DOK4, DPCD, DPF3, DPYSL4, DPYSL5, DRAXIN, DTX2, DUSP3, DUSP4, DVL3, DZANK1, EBI3, ECH1, ECHDC2, ECHS1, ECM1, EDC4, EEF1A2, EEF2, EEFSEC, EEIG1, EEPD1, EFEMP2, EFHD2, EFNB1, EFNB2, EFNB3, EFR3B, EGFL7, EGR1, EHBP1L1, EHD2, EHHADH, EHMT1, EHMT2, EIF2D, ELAPOR1, ELAVL3, ELK3, ELOVL3, EME2, EML3, ENDOV, ENG, ENGASE, ENHO, ENKD1, ENPP3, ENPP5, ENTREP3, EPB41L1, EPHB2, EPHB3, EPHB4, EPHX1, EPN2, EPPK1, EPS15L1, EPS8L2, ERBB2, ERCC2, ERF, ERFE, ERGIC1, ERGIC3, ERP44, ESAM, ESPN, ETFB, ETHE1, ETNK2, ETV2, EVI5L, EVL, EXOC3, EXT2, F12, FAAH, FADS3, FAH, FAHD2B, FAM110C, FAM114A1, FAM120B, FAM131A, FAM131C, FAM149A, FAM161B, FAM171A2, FAM180A, FAM193A, FAM193B, FAM20C, FAM229A, FAM234A, FAM43A, FAM47E, FAM50A, FAM53B, FAM53C, FAM86B1, FANK1, FASN, FAXDC2, FBF1, FBH1, FBLIM1, FBLN1, FBXL16, FBXL18, FBXL19, FBXL2, FBXL6, FBXL8, FBXO10, FBXO27, FBXO31, FBXO41, FBXO44, FBXW4, FBXW8, FBXW9, FCHSD1, FCSK, FDXR, FES, FGF21, FGFR1, FGFR3, FGFRL1, FGGY, FHIP1B, FHIP2B, FIBCD1, FIBIN, FIBP, FITM2, FKBP10, FKBP8, FKBP9, FLNA, FLOT1, FLT3LG, FLYWCH1, FLYWCH2, FMO2, FMO4, FN3K, FNBP1, FOSB, FOXD4L1, FOXG1, FOXJ1, FOXK1, FOXL2, FOXP4, FOXRED1, FRG1, FRMD8, FRMPD3, FRS3, FSCN1, FSCN3, FSD1, FURIN, FXYD3, FZD7, G6PC3, G6PD, GAA, GABARAPL1, GAK, GALK1, GALNS, GALNT10, GALNT11, GALNT16, GALNT2, GAMT, GAPDH, GAREM2, GAS7, GBF1, GCAT, GCDH, GCHFR, GCN1, GCOM1, GDPD5, GDPGP1, GFOD2, GGA3, GGT1, GGT7, GHDC, GIGYF1, GIPC1, GLB1, GLG1, GLI1, GLI2, GLIS1, GLMP, GMIP, GMPPA, GNA12, GNAI2, GNAL, GNAO1, GNB5, GNL1, GNPTG, GOLGA3, GPER1, GPHRB, GPI, GPR108, GPR153, GPR162, GPR17, GPR37L1, GPRC5C, GPSM1, GPX4, GPX7, GRAMD1A, GRAMD4, GRHPR, GRIK1, GRIK4, GRIN2A, GRINA, GRIP1, GRIPAP1, GRK2, GRM8, GRN, GSC, GSE1, GSN, GSS, GSTK1, GSTP1, GSTZ1, GTF2IRD1, GTF3C1, GUSB, GYG2, GYS1, H2AJ, H2BC11, HAGH, HAGHL, HAPLN3, HAUS5, HCFC1R1, HCN2, HDAC10, HDAC11, HDAC5, HDAC6, HDC, HDHD3, HDLBP, HEBP1, HECTD3, HEG1, HELZ2, HES1, HES6, HEXIM2, HIC1, HID1, HIP1, HIP1R, HK1, HLA-E, HLA-F, HMCES, HMG20B, HMGCL, HMGXB3, HOGA1, HOOK2, HOXB13, HOXC13, HOXD11, HPCA, HPCAL1, HPS1, HR, HS1BP3, HSBP1L1, HSD11B2, HSD17B14, HSF4, HSPB3, HSPG2, HTT, HYAL3, HYI, HYOU1, IDH2, IDUA, IFFO1, IFI27L1, IFI27L2, IFI6, IFITM1, IFITM2, IFITM3, IFT140, IFT20, IFT27, IFTAP, IGFBP2, IGFBP5, IGFL4, IGSF5, IGSF8, IL10RB, IL11RA, IL12RB1, IL17RA, IL17RB, IL17RC, IL27RA, IL2RB, IL34, IL4R, ILK, IMPA2, INAFM1, INAVA, INF2, INKA1, INO80B, INPPL1, INSR, INTS1, INTS9, IP6K2, IQCE, IQCH, IQCN, IQSEC1, IQSEC2, IRF2BPL, IRF3, IRF5, IRF6, IRX1, IRX6, ISG15, ISG20, ISL2, ISYNA1, ITGA5, ITGA7, ITGB4, ITGB7, ITIH5, ITM2C, ITPKB, ITPRIP, JAG2, JAKMIP3, JAM3, JCAD, JUNB, JUND, JUP, KANK2, KATNAL2, KATNIP, KAZALD1, KAZN, KBTBD3, KCNAB2, KCNH2, KCNJ5, KCNJ6, KCNK6, KCNK9, KCNN4, KCTD13, KDELR1, KDELR3, KDM4B, KDM4E, KDM5C, KDM5D, KDM6B, KHK, KIAA0319L, KIAA0513, KIAA0825, KIAA0930, KIAA1755, KIAA2013, KIF7, KIFC2, KLC4, KLHDC3, KLHDC4, KLHDC8A, KLHDC8B, KLHDC9, KLHL22, KLHL25, KLHL29, KLHL35, KLHL36, KMT2B, KMT5C, KRABD3, KREMEN1, KRT18, KRT6C, KRT7, KRT8, KYAT1, LACTB2, LAMA4, LAMA5, LAMB2, LAMB3, LAMB4, LAMTOR2, LCN2, LDB1, LDB3, LDLRAD2, LDLRAP1, LDOC1, LEFTY1, LENG8, LFNG, LGALS1, LGALS2, LGALS3, LGALS3BP, LHPP, LHX2, LIMD2, LIME1, LIMK1, LIMK2, LITAF, LLGL1, LLGL2, LMBRD1, LMCD1, LMF1, LMX1B, LONP1, LOXL1, LOXL3, LPCAT1, LPCAT4, LRIG3, LRP1, LRP10, LRP3, LRP5, LRRC23, LRRC27, LRRC37A, LRRC75A, LRRC75B, LRRC8E, LRSAM1, LSS, LTA4H, LTAP1, LTBP3, LTBP4, LTBR, LUM, LYNX1, LYRM9, LYSET, LYSMD4, LZTR1, LZTS2, MACROD1, MACROH2A2, MAD1L1, MAF1, MAGEA11, MAGED1, MAGED2, MAGIX, MAMLD1, MAN1B1, MAN2A2, MAN2B1, MAN2B2, MAN2C1, MAP1LC3A, MAP1S, MAP2K5, MAP3K11, MAP3K12, MAP3K3, MAP4K2, MAP6D1, MAPK10, MAPK11, MAPK12, MAPK3, MAPK8IP1, MAPK8IP3, MAPRE3, MARCHF2, MARK4, MASP1, MAST1, MAST2, MAST3, MATN2, MAU2, MBD1, MBD6, MBOAT7, MBTPS1, MC1R, MDK, MEAK7, MED12, MED15, MED25, MEF2D, MEGF11, MEGF8, MEIS3, MELTF, MEN1, METRNL, METTL25B, METTL26, METTL27, MFGE8, MFSD2A, MGAT4B, MGST2, MIA2, MIB2, MICAL1, MICALL2, MIDEAS, MIEF2, MIER2, MIGA2, MINDY1, MINK1, MKS1, MLC1, MLLT6, MLXIP, MMP11, MMP14, MMP15, MMP17, MMP2, MMP24, MMP24OS, MMP25, MMS19, MNMIP1, MNT, MOB2, MOB3A, MOB3C, MOCS1, MOGS, MORN3, MORN4, MOSPD3, MOV10, MPG, MPND, MPP1, MPP2, MPPE1, MPST, MR1, MRAS, MRC2, MROH1, MROH8, MSANTD2, MSI1, MSRB1, MSRB2, MT1E, MT1X, MTARC2, MTHFSD, MTMR11, MTSS2, MUC12, MVB12A, MXD4, MYADM, MYL5, MYLK2, MYO15B, MYO18A, MYO1C, MYO9B, MYOZ1, MYOZ3, MYRF, NAB2, NACAD, NACC2, NADK, NADSYN1, NAGLU, NATD1, NAXE, NBDY, NBEAL2, NBL1, NBPF26, NCDN, NCK2, NCKAP5L, NCKIPSD, NCOR2, NCSTN, NDE1, NDRG2, NDRG4, NDUFA13, NDUFA2, NDUFA3, NDUFAF3, NECAP2, NECTIN1, NECTIN2, NEURL2, NEURL4, NFATC1, NFE2L1, NFIX, NFKBIZ, NGEF, NHERF1, NHSL3, NIBAN2, NID1, NINJ1, NIPAL2, NISCH, NKX2-1, NKX6-2, NLGN2, NLRC5, NLRP1, NLRX1, NMB, NME3, NME4, NMRK1, NNMT, NOD2, NOMO2, NOP53, NOS1AP, NOTCH1, NPDC1, NPEPL1, NPHP4, NPIPA8, NPIPB11, NPTXR, NR1H3, NR2F6, NR4A1, NR4A2, NREP, NRROS, NRSN2, NSG2, NSMCE1, NSMF, NSUN5, NT5DC2, NTNG2, NUCB1, NUDT14, NUDT18, NUMA1, NXPH4, OAS1, OAS2, OAZ3, OBSCN, OBSL1, OCEL1, OGFOD2, OLFM2, OLFML3, OPLAH, OPN4, ORAI2, ORAI3, OS9, OSBPL5, OSBPL7, OST4, OTUD5, P2RX4, P2RX6, P3H1, P3H3, P3H4, P4HB, P4HTM, PAAF1, PACS2, PACSIN2, PACSIN3, PADI3, PALD1, PALM, PAPLN, PAQR6, PAQR7, PAQR8, PAQR9, PARD6A, PARP10, PARP3, PARVB, PAX9, PBX2, PBX4, PBXIP1, PCBD1, PCBP4, PCDHB12, PCDHGA10, PCDHGC5, PCSK4, PDE4A, PDE6D, PDGFRB, PDIA4, PDK2, PDK4, PDLIM1, PDLIM2, PDLIM4, PDXK, PDZD4, PDZD7, PDZRN3, PEAR1, PELI3, PEPD, PER1, PEX14, PEX26, PEX39, PEX6, PEX7, PFKL, PFN4, PGAP3, PGAP4, PGAP6, PGF, PGLS, PGPEP1, PGS1, PHETA1, PHF1, PHF13, PHKG2, PHLDA3, PHLDB1, PHLDB3, PHYHIP, PHYHIPL, PI16, PI4KA, PIANP, PICK1, PIDD1, PIERCE1, PIEZO1, PIGB, PIGG, PIGQ, PIGS, PIGZ, PIH1D1, PINK1, PIP5K1C, PIR, PITPNM1, PJA1, PKD1, PKN1, PKN3, PLA2G15, PLA2G6, PLAT, PLB1, PLCB3, PLCD1, PLCD3, PLCG1, PLD2, PLD3, PLEC, PLEKHA4, PLEKHG3, PLEKHG4, PLEKHG5, PLEKHG6, PLEKHH3, PLEKHM2, PLEKHN1, PLEKHO2, PLIN3, PLIN4, PLOD1, PLPP2, PLPP7, PLPPR2, PLTP, PLXDC1, PLXDC2, PLXNA1, PLXNA3, PLXNB1, PLXNB2, PLXNB3, PMF1-BGLAP, PML, PMPCA, PNKP, PNPLA2, PNPLA3, PNPLA6, PNPO, POGLUT2, POLD1, POLD4, POLE, POLM, POLR3E, POLR3GL, POMGNT2, POMT1, POMT2, POR, POU4F1, PPARD, PPCS, PPFIA4, PPIC, PPL, PPM1M, PPME1, PPOX, PPP1R12C, PPP1R13B, PPP1R13L, PPP1R14C, PPP1R1C, PPP1R26, PPP1R37, PPP1R3B, PPP1R3F, PPP2R5B, PPP6R1, PPP6R2, PRAF2, PRAG1, PRCP, PRDM16, PRDX2, PRDX5, PRKACA, PRKAR1B, PRKCG, PRKCSH, PRKD2, PRKN, PRND, PROSER3, PRPH, PRR36, PRR5L, PRRT3, PRXL2B, PSAP, PSEN2, PSKH1, PSMB9, PSME1, PTDSS2, PTK2B, PTK7, PTMS, PTPN23, PTPRO, PTPRS, PTPRU, PWWP2B, PXMP4, PYCR1, PYCR2, PYROXD2, QNG1, QPCTL, QPRT, QRICH2, QSOX1, R3HDM4, RAB17, RAB1B, RAB43, RAB4B, RABAC1, RABGEF1, RAC3, RAET1E, RAET1G, RALGDS, RARA, RARG, RASGEF1A, RASSF5, RBCK1, RBKS, RBM10, RBPMS2, RCC2, RDH5, RECQL4, RECQL5, REEP4, REEP6, RELB, RELL1, RELL2, REM2, RETSAT, RFTN1, RFX1, RFXANK, RGL2, RGMA, RGP1, RGR, RGS10, RGS14, RGS19, RGS3, RHBDD2, RHBDD3, RHBDF1, RHBDF2, RHBDL3, RHEBL1, RHOBTB2, RHOC, RHPN1, RIN1, RINL, RMDN3, RNASET2, RNF123, RNF144B, RNF157, RNF166, RNF175, RNF187, RNF40, RNPEPL1, ROBO3, ROGDI, ROR2, RPAP1, RPL3, RPL39L, RPP25L, RPS6KA1, RRAD, RRAGB, RRAS, RSPH14, RTKN, RTL8C, RTN2, RTN4R, RTN4RL1, RTN4RL2, RUSF1, RWDD3, RXFP4, S1PR3, SACK1C, SAMD14, SARM1, SBF1, SBK3, SCAMP3, SCAMP5, SCAP, SCARA3, SCART1, SCNN1D, SCRN2, SDC3, SDHA, SDSL, SEC13, SEC16A, SEC22B, SEC61A2, SECTM1, SELENBP1, SELENOM, SELENON, SELENOO, SELENOP, SELPLG, SEMA3B, SEMA3F, SEMA4A, SEMA4B, SEMA4C, SEMA4D, SEMA6B, SEMA6C, SEPTIN1, SEPTIN5, SEPTIN9, SERF2, SERINC2, SERPINA5, SERPINH1, SESN3, SEZ6L2, SFI1, SFXN3, SGCA, SGCG, SGSH, SGSM2, SGSM3, SH2B1, SH3BP1, SH3BP2, SH3BP5L, SH3GLB2, SH3PXD2B, SHARPIN, SHBG, SHC1, SHF, SHFL, SHISA4, SHKBP1, SHMT1, SHROOM1, SIDT2, SIK3, SIL1, SIN3B, SIPA1, SIPA1L3, SIRPA, SIRT2, SIRT3, SIX5, SKIC2, SLC12A4, SLC12A9, SLC16A3, SLC16A4, SLC23A2, SLC23A3, SLC25A1, SLC25A29, SLC25A35, SLC25A42, SLC25A45, SLC25A48, SLC26A11, SLC26A6, SLC26A7, SLC27A1, SLC27A3, SLC27A5, SLC29A4, SLC2A10, SLC2A4, SLC2A6, SLC33A2, SLC35A2, SLC35B2, SLC35C1, SLC35E1, SLC35E2B, SLC35H1, SLC37A2, SLC38A10, SLC39A13, SLC39A7, SLC3A1, SLC3A2, SLC43A3, SLC44A2, SLC45A1, SLC45A4, SLC48A1, SLC49A3, SLC4A3, SLC4A4, SLC50A1, SLC66A2, SLC67A1, SLC67A2, SLC68A1, SLC8B1, SLC9A1, SLC9A5, SLCO1B1, SLCO3A1, SLCO4A1, SLIT3, SLITRK2, SMAP2, SMARCA4, SMARCC2, SMARCD2, SMARCD3, SMIM10L2A, SMIM45, SMKR1, SMO, SMOX, SMPD1, SNAP25, SNAP47, SNAPC4, SND1, SNN, SNPH, SNRPN, SNTA1, SNURF, SNX29, SOD1, SORBS3, SOWAHD, SOX13, SOX3, SPACA6, SPAG16, SPAG4, SPARC, SPATA13, SPATA20, SPATA25, SPATA2L, SPATA31E1, SPATA32, SPDYE3, SPECC1, SPEG, SPG7, SPIN2A, SPIRE2, SPPL2B, SPTBN2, SPTBN5, SRC, SREBF1, SRRM3, SSBP3, SSC5D, SSH3, ST13, ST3GAL2, ST3GAL3, ST6GALNAC6, ST8SIA2, STAC2, STARD10, STARD3, STBD1, STING1, STK10, STK32C, STK36, STK40, STRA6, STUB1, STX10, STX5, SUFU, SUGP1, SULF2, SUMF1, SUMF2, SUN2, SUPT5H, SUSD4, SWI5, SYMPK, SYNGR1, SYNGR2, SYNGR4, SYNJ2, SYNPO, SYTL1, SYTL3, SYVN1, TACC3, TADA3, TAF1C, TAF4, TAF6, TAGLN3, TAOK2, TAPBP, TAT, TBC1D10A, TBC1D16, TBC1D2, TBC1D22A, TBC1D22B, TBC1D24, TBC1D9B, TBCD, TBKBP1, TBX2, TBXAS1, TCEA2, TCEAL3, TCF25, TCF7, TCF7L1, TCIRG1, TCTN2, TECPR2, TECR, TENT5C, TEPSIN, TEX14, TEX22, TFAP2B, TFEB, TFPT, TGFB1, THBS3, THNSL2, THRA, THRB, THSD1, THTPA, THY1, TIMMDC1, TIMP1, TIMP3, TIMP4, TINAGL1, TIPE3, TIRAP, TJAP1, TKFC, TLE2, TLE3, TLE5, TLL1, TLN1, TM7SF2, TMBIM1, TMCO4, TMED4, TMEM102, TMEM107, TMEM120A, TMEM120B, TMEM129, TMEM131L, TMEM134, TMEM141, TMEM150A, TMEM161A, TMEM175, TMEM179B, TMEM184A, TMEM184B, TMEM198, TMEM205, TMEM214, TMEM216, TMEM219, TMEM229B, TMEM232, TMEM240, TMEM25, TMEM255A, TMEM256, TMEM259, TMEM31, TMEM35B, TMEM44, TMEM50B, TMEM51, TMEM54, TMEM59, TMEM59L, TMEM63A, TMEM63B, TMEM81, TMEM86B, TMEM9, TMEM94, TMOD1, TMPRSS3, TNFAIP1, TNFAIP2, TNFRSF10C, TNFRSF25, TNFSF10, TNFSF12, TNFSF13, TNK1, TNK2, TNRC18, TNS1, TNS2, TNS3, TOLLIP, TOMM34, TONSL, TOP1MT, TOP6BL, TP53, TP53I3, TPCN2, TPD52L1, TPD52L2, TPRA1, TPRG1L, TPST2, TRABD2A, TRADD, TRAF3IP3, TRAF7, TRAK1, TRAPPC1, TRAPPC14, TRAPPC6A, TRAPPC9, TRIL, TRIM3, TRIM47, TRIM62, TRIOBP, TRIP10, TRMT44, TRPC4AP, TRPM4, TRPT1, TRPV2, TSC2, TSC22D4, TSKU, TSNARE1, TSPAN1, TSPAN10, TSPAN14, TSPAN33, TSPAN9, TSPO, TSPYL2, TST, TSTD1, TTC23, TTC7A, TTC7B, TTLL1, TTYH1, TUBB2A, TUBB2B, TUBB4A, TUBG2, TUBGCP6, TUT1, TWF2, TYRO3, UAP1L1, UBA1, UBA7, UBALD2, UBAP1, UBE2L6, UBE2O, UBE3B, UBOX5, UBTD1, UBXN1, UBXN11, UBXN6, UCHL1, UCN2, UCP2, UCP3, ULK1, ULK3, UNC119, UNC45A, UNC93B1, UPK2, UPP1, UQCC5, URGCP, USB1, USP11, USP19, USP20, USP27X, USP35, UVSSA, VAMP5, VASH1, VAV3, VAX2, VEGFB, VGLL4, VMAC, VPS16, VPS18, VPS37B, VPS39, VPS45, VPS9D1, VRK3, VSTM2L, VTCN1, VWA1, VWA5B2, WBP1, WBP1L, WBP2, WDR25, WDR45, WDR54, WDR90, WDTC1, WFS1, WHRN, WIPI2, WNT7B, WNT9A, WTIP, XKR8, XRCC1, XYLT2, YBEY, YIF1B, YIPF2, YIPF3, YJU2B, YPEL3, YPEL5, ZBTB47, ZBTB48, ZBTB7B, ZC3H18, ZC3H3, ZCCHC24, ZDHHC1, ZDHHC15, ZDHHC22, ZDHHC4, ZDHHC7, ZDHHC8, ZDHHC9, ZER1, ZFAND3, ZFP2, ZFTRAF1, ZFYVE19, ZHX1-C8orf76, ZIC4, ZMIZ1, ZMIZ2, ZNF212, ZNF219, ZNF335, ZNF358, ZNF362, ZNF385A, ZNF423, ZNF444, ZNF469, ZNF500, ZNF512B, ZNF513, ZNF516, ZNF521, ZNF577, ZNF595, ZNF626, ZNF646, ZNF687, ZNF692, ZNF703, ZNF709, ZNF710, ZNF76, ZNF775, ZNF785, ZNF853, ZNHIT1, ZSCAN18, ZSWIM4, ZSWIM8, ZXDC, ZZEF1

Column: 41598_2020_65638_MOESM4_ESM.xlsx-1_U251_modules-Cluster4
Caption: Supplementary Table S4
Genes (1722): AAAS, AAMP, AAR2, ABHD11, ABHD12, ABHD4, ABT1, ACAD9, ACBD6, ACP1, ACTB, ACTG1, ACTG2, ACTR10, ACTR1B, ACTR5, ADAM12, ADH5, ADISSP, ADM, ADNP2, ADO, ADPRS, ADRA1B, ADRB2, ADRM1, ADSL, AEN, AHCY, AHRR, AHSA1, AIFM2, AIMP2, AKAP8, AKIP1, AKR7A2, AKR7A3, AKT1S1, AKT2, ALDH1B1, ALDH3A1, ALG1, ALG12, ALG3, ALKAL2, ALKBH2, ALKBH4, ALKBH5, ALYREF, AMIGO3, AMOTL2, ANAPC15, ANAPC5, ANGPTL6, ANKRD13B, ANKRD16, ANKRD39, ANKRD54, ANKRD61, ANKRD9, ANKS1B, ANKS3, ANXA7, AOX1, AP1M1, AP1M2, AP1S1, AP3S2, AP5B1, AP5S1, APCDD1L, APEX2, APMAP, APRT, ARAF, ARB2A, ARF1, ARF6, ARFGAP2, ARHGAP10, ARHGAP22, ARHGAP33, ARHGDIA, ARL16, ARL17A, ARL17B, ARL2BP, ARMC5, ARMC6, ARMC7, ARPC4, ARPC4-TTLL3, ARPC5L, ASB6, ASRGL1, ATAD3A, ATAD3B, ATAD3C, ATF5, ATG101, ATG4D, ATP10A, ATP10D, ATP23, ATP5MC1, ATP5MC2, ATP5MC3, ATP5ME, ATP5MG, ATP5MJ, ATP5PD, ATP5PF, ATP6V0B, ATP6V0E1, ATP6V1C2, ATXN2L, ATXN7L2, ATXN7L3, AUP1, AURKAIP1, AXIN1, AXL, B3GALT6, B4GALNT1, B4GALT1, B4GALT2, B4GALT3, B9D2, BAG1, BAIAP2, BAK1, BANF1, BANP, BAP1, BAX, BBS4, BCL2L1, BCL7B, BCL9, BCS1L, BDNF, BEND6, BLCAP, BLMH, BLOC1S2, BLOC1S4, BNIP1, BOLA3, BOP1, BORCS8, BRD9, BRF2, BRI3, BRK1, BRMS1, BRPF1, BTBD6, BUD23, BYSL, C11orf68, C12orf42, C12orf43, C15orf61, C19orf25, C19orf47, C19orf53, C1orf122, C1orf216, C1orf35, C1orf53, C22orf39, C6orf136, C8G, C8orf33, C8orf58, C8orf82, C9orf43, CAD, CALR, CAMKK1, CAMSAP1, CANT1, CAPN2, CARD9, CARS2, CATSPERH, CAVIN1, CAVIN4, CBR1, CBX4, CBX8, CC2D1B, CCDC116, CCDC12, CCDC121, CCDC137, CCDC167, CCDC34, CCDC61, CCDC80, CCDC85B, CCDC85C, CCDC86, CCDC97, CCN1, CCN2, CCNQ, CCNY, CCT7, CD200R1, CD320, CD44, CDADC1, CDC34, CDC42EP1, CDC45, CDC6, CDCA4, CDCA5, CDH4, CDK16, CDK2, CDK20, CDK4, CDPF1, CENPB, CENPH, CENPM, CENPN, CENPO, CENPS-CORT, CENPW, CEP89, CERK, CERS2, CFAP20, CFAP251, CFAP298, CFAP45, CFAP61, CFL1, CGB3, CGB5, CGB7, CGB8, CHCHD1, CHCHD4, CHID1, CHMP1A, CHMP6, CHMP7, CHRDL1, CHST4, CHST7, CHTOP, CIAO1, CIAO2A, CIAPIN1, CINP, CIRBP, CITED2, CIZ1, CKS1B, CLCF1, CLN6, CLPB, CLPP, CLPTM1L, CLTA, CLTB, CMC1, CNDP2, CNN2, CNNM3, CNPY2, CNPY3, COA3, COA4, COA6, COA8, COASY, COG7, COG8, COL25A1, COMMD1, COMMD4, COMMD7, COMMD9, COPS6, COPS7A, COPS9, COQ9, COTL1, COX10, COX14, COX16, COX17, COX19, COX20, COX4I1, COX7A2, COX7C, COXFA4, CP, CPSF4, CRADD, CRELD2, CRISPLD2, CRLF1, CRTC3, CRY2, CSMD2, CSNK2A3, CSNK2B, CSRNP1, CT45A5, CTDNEP1, CTNS, CTSL, CXXC1, CYB561A3, CYB561D1, CYB561D2, CYB5D1, CYB5R1, CYC1, CYP20A1, CYP27B1, CYP51A1, CYP7B1, CYREN, CZIB, DACT1, DAD1, DAZAP1, DBR1, DCAF4, DCLK2, DCLRE1B, DCTD, DCTN3, DCTPP1, DCUN1D2, DCUN1D5, DDRGK1, DDX19A, DDX19B, DDX28, DDX39A, DDX41, DDX51, DDX54, DDX56, DEAF1, DEF8, DEGS1, DENND4B, DERL2, DGCR8, DGKD, DGKZ, DHPS, DHX30, DHX34, DHX37, DIABLO, DKK3, DLL3, DLX1, DMAC2, DMAP1, DNAAF5, DNAJB12, DNAJC14, DNAJC19, DNAJC9, DOHH, DOLK, DOLPP1, DOT1L, DPEP1, DPF2, DPH2, DPH7, DPM2, DPP9, DRAP1, DRG1, DTYMK, DUS1L, DUS3L, DUSP1, DUSP12, DUSP5, DUSP7, DUT, DYNC2I2, DYNLL1, DYNLT2B, E2F4, E2F6, EBNA1BP2, ECSIT, EEF1B2, EEF2KMT, EFCAB10, EFCAB11, EFNA5, EGFL6, EGLN2, EHD1, EID2, EIF1, EIF2B1, EIF2B4, EIF3B, EIF3I, EIF4A3, EIF4E2, EIF4G1, EIF4H, EIF5A, EIF5AL1, EIF6, ELAC2, ELAVL1, ELMO3, ELOF1, ELOVL1, ELP5, ELP6, EMC1, EMC4, EMC6, EMC8, EMD, EMILIN2, ENDOG, ENO1, ENOSF1, ENPP2, ENTPD1, ENTR1, EOLA2, EPHA1, EPHA2, ERAL1, ERC2, ERCC1, ERCC3, ESRRA, ESS2, ETFBKMT, EVA1A, EVA1C, EWSR1, EXOSC1, EXOSC4, EXOSC5, EXOSC6, EXOSC7, EXT1, EZR, FADD, FAF1, FAHD1, FAM107A, FAM151B, FAM171A1, FAM174A, FAM219A, FAM222A, FAM32A, FAM89A, FANCA, FANCC, FANCE, FANCF, FANCG, FARP1, FARS2, FARSA, FASTKD4, FAT4, FBL, FBXL12, FBXO17, FBXO46, FCHSD2, FDX2, FEM1A, FEN1, FGFBP2, FHL2, FIS1, FIZ1, FJX1, FKBP1C, FKBP4, FN3KRP, FNTB, FOSL1, FOXD1, FOXF2, FOXK2, FOXO3B, FPGS, FSAF1, FSTL3, FTH1, FTSJ1, FUNDC2, FUS, FXN, FYB2, FZD8, GABARAP, GABBR2, GAD1, GADD45A, GADD45B, GADD45GIP1, GALNT14, GAN, GARIN5A, GATA2, GATD1, GBP1, GCSH, GDI1, GDNF, GEMIN4, GEMIN7, GEMIN8, GET3, GFER, GID8, GINS2, GLI4, GLIS3, GLOD4, GLYCTK, GMEB2, GMNN, GMPPB, GNB1, GNG11, GNG5, GOLM1, GON7, GOT2, GPATCH3, GPHRA, GPN1, GPN2, GPR135, GPR3, GPR39, GPRIN1, GRID1, GRK4, GRK6, GRWD1, GSK3A, GTF2H5, GTF3C5, GTF3C6, GTPBP3, GUCD1, GYG1, H1-0, H1-3, H1-4, H1-5, H2AC25, H2AX, H2BC26, H2BC3, H2BW2, H3C3, H4C5, H4C9, HACD1, HACL2, HAUS7, HAUS8, HCFC1, HDAC7, HDDC2, HDHD5, HEATR3, HEXD, HEXIM1, HGH1, HGSNAT, HIGD2A, HINT1, HLX, HM13, HMBS, HMCN1, HMGN2, HMX1, HNRNPA0, HOATZ, HOMER3, HOXB3, HOXB7, HOXC10, HOXC6, HPS6, HRAS, HRCT1, HS3ST3A1, HSD17B10, HSF2BP, HSPB8, HSPBP1, HUNK, HYAL2, HYPK, IAH1, IBA57, ID1, ID2, ID3, ID4, IDH3B, IER2, IER5, IER5L, IFFO2, IFNE, IFRD2, IGF1R, IGFBP3, IGFBP4, IL32, ILDR2, ILF3, ILKAP, IMMP1L, IMP3, IMP4, INAFM2, ING5, INHBA, INO80C, INPP5A, INPP5E, INTS15, IPO4, IPPK, IRAK1, IRF2BP2, IRS1, IRS2, ISG20L2, ISLR2, ITGAE, ITGAM, ITPA, IVD, JAGN1, JMJD4, JPH2, JPT1, JSRP1, JTB, KAT2A, KAT8, KBTBD4, KCNIP3, KCNMA1, KCTD15, KCTD5, KDM2A, KDM8, KEAP1, KGD4, KHDC1, KHNYN, KHSRP, KIF18B, KIF1C, KIF22, KIF9, KIFC3, KIRREL1, KIRREL3, KLC2, KLF10, KLF11, KLF16, KLF2, KLF7, KLHL18, KLHL21, KRI1, KRT10, KRT80, KRT81, KRT83, KTI12, KXD1, L3MBTL2, LAMTOR1, LAPTM4B, LARGE1, LAS1L, LASP1, LATS2, LCMT2, LEMD2, LETM1, LMAN2L, LMNB2, LOX, LOXL2, LRRC14, LRRC45, LRRC47, LRTM3, LRTOMT, LSM1, LSM10, LSM14A, LSM2, LSM3, LSM7, LTO1, LUC7L, LYPD1, LYRM4, MAD2L1BP, MAFF, MAFG, MAGEA3, MAGEA6, MAGOH, MALSU1, MANBAL, MANEAL, MANF, MAP3K10, MAP3K8, MAPK7, MAPKAP1, MAPKAPK2, MAPKAPK3, MARK2, MARS2, MATR3, MAX, MAZ, MB21D2, MBD3, MCAT, MCOLN1, MCRIP1, MCRIP2, MCRS1, MCTS2, MDGA1, MED10, MED11, MED19, MED24, MED26, MED27, MED29, MED30, MED8, MEMO1, MEPCE, MESP1, METAP1D, METTL1, METTL17, METTL2A, METTL5, MEX3D, MFHAS1, MFN2, MGAT1, MICALL1, MIDN, MIEF1, MIEN1, MITF, MKRN2, MLST8, MMAB, MOK, MPC1, MPDU1, MPRIP, MPV17L2, MRFAP1, MRGBP, MRM2, MRM3, MRPL11, MRPL12, MRPL14, MRPL17, MRPL18, MRPL2, MRPL20, MRPL21, MRPL22, MRPL23, MRPL24, MRPL27, MRPL3, MRPL34, MRPL37, MRPL38, MRPL4, MRPL40, MRPL46, MRPL49, MRPL51, MRPL52, MRPL54, MRPL55, MRPL57, MRPL58, MRPL9, MRPS11, MRPS12, MRPS14, MRPS16, MRPS17, MRPS18B, MRPS18C, MRPS2, MRPS21, MRPS26, MRPS28, MRPS34, MRPS7, MSTO1, MT1A, MTA2, MTCL1, MTFP1, MTFR1L, MTLN, MTX1, MUL1, MUS81, MVD, MVK, MXD3, MYBBP1A, MYBL2, MYC, MYCBP, MYDGF, MYG1, MYH9, MYO19, MYPOP, NAA10, NAA20, NABP2, NAF1, NAGK, NAIF1, NANS, NAT9, NCAPH2, NCBP2AS2, NCS1, NDST1, NDST4, NDUFA1, NDUFA6, NDUFA8, NDUFA9, NDUFAF2, NDUFAF4, NDUFAF8, NDUFB10, NDUFB6, NDUFB8, NDUFB9, NDUFC1, NDUFC2, NDUFS2, NDUFS3, NDUFS5, NDUFS6, NEIL2, NELFB, NELFCD, NELFE, NENF, NEUROG2, NF2, NFKBIA, NFKBIB, NFYC, NGDN, NGRN, NHEJ1, NHP2, NIPAL1, NIT2, NLE1, NME1, NME2, NMT2, NOB1, NOC2L, NOL12, NOL3, NOL6, NOMO3, NOP10, NOP16, NOP9, NOPCHAP1, NOTUM, NPLOC4, NPM3, NPPB, NPY1R, NR1D2, NR2C2AP, NR2F1, NRG2, NSFL1C, NT5C, NT5C3B, NTAQ1, NTHL1, NTMT1, NTN1, NTNG1, NTRK1, NTS, NUAK2, NUBP1, NUDC, NUDCD2, NUDCD3, NUDT10, NUDT16L1, NUDT19, NUDT2, NUDT5, NUFIP1, NUP62, NUP85, NUTF2, NUTM2B, NXN, NXT1, ODAD2, OGFOD3, OGG1, OIP5, OPA3, ORC1, ORC6, OSGEP, OSGIN1, OTOS, P2RY11, PABPC4, PABPN1, PADI4, PAGR1, PAIP1, PAM16, PARK7, PARL, PARP1, PARP12, PARP6, PATZ1, PAX8, PAXX, PCBP1, PCBP2, PCDH10, PCDH7, PCGF2, PCIF1, PCNA, PCOLCE2, PCYT1A, PDAP1, PDCD2L, PDCD5, PDIA6, PDRG1, PEF1, PELO, PER2, PER3, PES1, PET100, PET117, PFAS, PFDN2, PFDN6, PFKM, PFN1, PGAM5, PGBD1, PGBD5, PGD, PGP, PHB1, PHB2, PHF2, PI15, PIAS3, PIGO, PIM1, PIM2, PIM3, PIN1, PIP4K2A, PIP4P1, PISD, PITHD1, PITPNM2, PITRM1, PITX2, PLEKHF1, PLEKHJ1, PLEKHO1, PLK2, PLK3, PLPP4, PLPP5, PMF1, PMVK, PNMA1, PNP, POC1A, POLA2, POLD2, POLDIP2, POLDIP3, POLE4, POLG, POLR1C, POLR1E, POLR1H, POLR2C, POLR2I, POLR3H, POLR3K, POMP, POP4, POP5, POP7, POPDC3, POTEI, PPAN, PPCDC, PPDPF, PPIL2, PPM1G, PPP1R14B, PPP2CB, PPP2R2B, PPP5C, PQBP1, PRADC1, PRDX4, PRELID1, PRELID3A, PRELP, PREX1, PRICKLE4, PRKAB1, PRKRIP1, PRMT1, PRMT6, PRPF19, PRPS1, PRR19, PRR4, PRSS23, PSENEN, PSG5, PSMA2, PSMA5, PSMA6, PSMA7, PSMB1, PSMB10, PSMB2, PSMB3, PSMB4, PSMB5, PSMB6, PSMB7, PSMC3, PSMC4, PSMC5, PSMD13, PSMD2, PSMD3, PSMD4, PSMD6, PSMD8, PSMD9, PSME3, PSMF1, PSMG2, PSMG3, PTBP1, PTGER4, PTGES2, PTHLH, PTMA, PTPA, PTPMT1, PTPN18, PTRHD1, PTS, PTTG1IP, PUF60, PUS1, PUSL1, PXDC1, PXN, PYCR3, PYGO2, QTRT1, R3HCC1, RAB34, RAB35, RAB36, RAB38, RAB5IF, RAB8A, RABEPK, RABIF, RABL6, RACK1, RAD23A, RAD9A, RAE1, RANBP1, RANGAP1, RAP1B, RAP2B, RAPGEF1, RASSF1, RBBP4, RBFA, RBM14, RBM15B, RBM19, RBM23, RBM4, RBM45, RBM8A, RBMY1B, RBX1, RCC1L, RCE1, RELA, RER1, RETREG2, REX1BD, REXO2, RFC2, RFT1, RHEB, RHOA, RHOB, RHOG, RIC8A, RIN2, RITA1, RNASEH1, RNASEH2A, RNASEH2C, RNF114, RNF126, RNF135, RNF167, RNF216, RNF220, RNF25, RNF26, RNF44, RNF7, RNPS1, RPA2, RPL10, RPL12, RPL17, RPL18, RPL18A, RPL21, RPL23A, RPL24, RPL26L1, RPL27, RPL27A, RPL30, RPL31, RPL32, RPL35, RPL35A, RPL36, RPL37, RPL37A, RPL38, RPL39, RPL7, RPL9, RPLP0, RPLP2, RPN1, RPP21, RPP30, RPP40, RPRM, RPS10, RPS12, RPS13, RPS14, RPS15, RPS16, RPS17, RPS19, RPS19BP1, RPS2, RPS21, RPS23, RPS26, RPS27A, RPS28, RPS29, RPS3, RPS3A, RPS5, RPS6KA4, RPS8, RPS9, RPSA, RPSA2, RPUSD1, RPUSD4, RRP1, RRP12, RRP7A, RRP8, RRP9, RRS1, RSPH9, RTCA, RTEL1, RTL10, RUFY1, RUSC1, RUVBL2, RWDD4, S100A10, S100A16, S100Z, SAC3D1, SACK1G, SAFB, SAMD1, SAMD11, SAP25, SAP30BP, SAPCD2, SARS2, SART1, SAT2, SAYSD1, SCAMP2, SCFD2, SCLY, SCNM1, SCO2, SDC1, SDC4, SDF2L1, SDHAF1, SDHAF2, SELENOT, SENP3, SERPINE1, SERTAD1, SERTAD3, SETD1A, SETD1B, SETMAR, SF1, SF3A1, SF3B2, SF3B4, SF3B5, SFSWAP, SFT2D2, SGCE, SGF29, SGK1, SH2D5, SH3RF2, SHB, SHISA9, SHPK, SIGMAR1, SIK1, SIRPB1, SIRT7, SKI, SLAMF7, SLBP, SLC17A7, SLC19A1, SLC22A23, SLC25A11, SLC25A25, SLC25A28, SLC25A38, SLC25A44, SLC25A48, SLC27A4, SLC29A1, SLC2A1, SLC2A8, SLC31A2, SLC35A4, SLC35B1, SLC35D4, SLC35E3, SLC39A3, SLC41A3, SLC52A2, SLC5A6, SLC61A1, SLC7A6OS, SLC9B1, SLIRP, SMAD6, SMAD7, SMAD9, SMARCB1, SMG9, SMIM12, SMIM29, SMPD2, SMTN, SMYD3, SMYD5, SNAPIN, SNF8, SNRNP25, SNRPA, SNRPA1, SNRPB, SNRPE, SNRPF, SNU13, SNX11, SNX22, SNX32, SOCS3, SOX15, SP2, SPAAR, SPATA2, SPATA33, SPCS1, SPCS2, SPG21, SPHK1, SPINDOC, SPNS1, SPNS2, SPOCD1, SPOUT1, SPR, SPRYD4, SQSTM1, SRA1, SRCAP, SRF, SRI, SRM, SRPX2, SRSF4, SRSF5, SRXN1, SSBP1, SSH1, SSNA1, SSU72, STAC, STARD5, STK11IP, STK35, STMP1, STRIP1, STRN4, STX1A, SUPT4H1, SURF6, SWSAP1, SYNC, SYPL2, SZRD1, TACO1, TADA2B, TAF11, TAF6L, TAGLN, TAGLN2, TALDO1, TANGO2, TARBP2, TATDN2, TAX1BP3, TBC1D13, TBC1D25, TBC1D7, TBCB, TBCC, TBL3, TCEANC, TCF3, TCHP, TEDC1, TEDC2, TEF, TERF2IP, TEX19, TEX264, TFAP2A, TFAP4, TGFBRAP1, THAP11, THAP4, THAP7, THBS1, TIMM10B, TIMM13, TIMM17B, TIMM23, TIMM44, TIMM50, TIMM8B, TINF2, TJP2, TKT, TLCD3A, TLE1, TLE4, TLL2, TLNRD1, TM2D2, TM2D3, TM9SF1, TMA7, TMCC2, TMED9, TMEM106C, TMEM109, TMEM11, TMEM115, TMEM126A, TMEM127, TMEM132D, TMEM147, TMEM14C, TMEM158, TMEM164, TMEM177, TMEM200B, TMEM200C, TMEM201, TMEM203, TMEM208, TMEM218, TMEM222, TMEM223, TMEM242, TMEM250, TMEM258, TMEM270, TMEM39B, TMEM43, TMEM52B, TMEM53, TMEM79, TMEM9B, TMSB10, TMSB15A, TMUB2, TNFRSF12A, TNFRSF21, TNPO2, TOE1, TOMM22, TOMM40, TOMM5, TOR1B, TOR3A, TPGS1, TPRN, TRAF2, TRAF3, TRAF4, TRAIP, TRAP1, TRAPPC2B, TRAPPC2L, TRAPPC3, TRAPPC4, TRIM16, TRIM28, TRIM35, TRIM41, TRIM68, TRIR, TRMT1, TRMT112, TRMT61A, TRMU, TRPC3, TRPC4, TRUB2, TSC22D2, TSEN34, TSFM, TSLIG3C, TSPAN31, TSR2, TSSC4, TSSK6, TSTD3P, TTC31, TTC32, TTLL12, TTPAL, TUBA1B, TUBA1C, TUBB, TUBB4B, TUBB6, TUBG1, TUBGCP3, TUFM, TUFT1, TWIST1, TXLNA, TXN, TXN2, TXNDC11, TXNDC17, TXNL1, TXNL4B, TXNRD2, TYMS, TYSND1, TYW2, U2AF1L4, U2AF2, UBA52, UBAC1, UBAC2, UBB, UBE2I, UBE2J2, UBE2L3, UBE2L5, UBE2M, UBE2R2, UBE2S, UBE3D, UBIAD1, UBL3, UBL4A, UBL5, UBTF, UCHL3, UCK1, UCK2, UFD1, UGT1A1, UNG, UNK, UQCC2, UQCC3, UQCC4, UQCC6, UQCR10, UQCR11, UQCRC1, UQCRH, UQCRQ, URM1, UROD, USF2, USHBP1, USP22, USP5, UTP4, UXT, VAC14, VAMP2, VARS1, VCF1, VCF2, VCP, VCPKMT, VKORC1, VOPP1, VPS11, VPS25, VPS26B, VPS26C, VPS28, VPS29, VPS37C, VPS37D, VPS4A, VPS53, VPS72, VSIG10, WDR1, WDR4, WDR45B, WDR5, WDR55, WDR6, WDR74, WDR76, WDR77, WIZ, WLS, WNT16, WNT5A, WNT5B, WRAP53, WRAP73, WT1, WWC3, WWP2, XPO6, XRCC3, XRRA1, XXYLT1, YARS2, YBX3, YDJC, YJU2, YKT6, YTHDF1, ZBTB45, ZBTB49, ZBTB5, ZC3H4, ZC3H7B, ZDHHC14, ZDHHC18, ZFAND2A, ZFAND2B, ZFP36L2, ZFYVE21, ZHX3, ZMAT5, ZMYND19, ZNF142, ZNF205, ZNF23, ZNF316, ZNF319, ZNF324, ZNF384, ZNF408, ZNF410, ZNF414, ZNF488, ZNF496, ZNF511, ZNF517, ZNF526, ZNF543, ZNF564, ZNF574, ZNF576, ZNF581, ZNF592, ZNF625, ZNF628, ZNF665, ZNF668, ZNF672, ZNF689, ZNF71, ZNF746, ZNF764, ZNF768, ZNF77, ZNF771, ZNF783, ZNF784, ZNF787, ZNF865, ZNF875, ZNRF1, ZSCAN25, ZSCAN5A, ZSCAN5B, ZYX
